Source: Rummagene, which extracts columns of genes from supplementary tables. Genes are given as human symbols even where the study used another organism, and not in the table's order.

Genes (15): VIM, KDR, FLT1, EDNRB, ANGPT1, ANGPT2, EDN1, CCN2, TAGLN, PECAM1, CDH5, FN1, GAPDH, VEGFA, EDNRA
Column: iovs-65-4-37_s002.pdf-0-Target

Paper: PMC11044842
